Gene lists read by software from the paper's tables and supplementary files (Rummagene). Names were converted to human gene symbols, whatever the organism studied; row order is not kept.

Genes (215): ITGB2, HGF, TNFRSF11A, HSPG2, IL17A, ARTN, COL1A1, IL27, CASP3, XCL1, LTBR, IL1R1, VEGFD, GDF15, SERPINA12, CCL19, THBS2, STAMBP, LIF, IL36R, CXCL11, TNFRSF1A, CCL20, CNTN1, CD84, PRSS27, MMP9, CD274, IFNG, PTX3, IL2RB, SLAMF1, FABP2, TSLP, SPP1, SELP, SULT1A1, TREML2, PLAUR, CHI3L1, IL16, TFPI, TNFRSF1B, PRELP, CD93, SLAMF7, DECR1, TRRAP, GDNF, CHIT1, NPPB, TNFSF14, IL12B, CCL28, AXL, REN, CA5A, TF, ANPEP, TNFRSF10A, CPB1, MB, S100A12, TNF, PAPPA, IL10RB, DCN, AGRP, GRN, MEPE, CXCL8, CCL4, SELE, IL5, CSF1, GP6, IL1RN, CDH5, IL1R2, ADM, IL2, TGM2, BOC, IL17D, THPO, SCGB3A2, LEP, SOD2, EGFR, MMP3, ADAMTS13, PRSS8, TNFRSF11B, CCL25, IDUA, IL7, PON3, IKBKG, PI3, TNFSF10, CTSD, GLO1, CXCL1, MMP12, TNFSF12, PGLYRP1, NRTN, CTSZ, PGF, KLK6, ALCAM, SIRT2, CD244, LIFR, TEK, KITLG, SPON1, MMP7, TNFRSF13B, AZU1, CD163, FGF19, CEACAM8, TIMP4, NGF, CXCL5, CSTB, DLK1, ITGB1BP2, MMP2, IL6, IL33, TNFRSF10C, SPON2, CCL3, CCL16, RETN, CXCL6, AXIN1, IL10, TNFRSF9, CD5, CPA1, VEGFA, HAO1, CD6, CD40, IL13, HAVCR1, LTA, OSM, NTF3, CD40LG, PARP1, CCL13, FABP4, IGFBP7, IL4R, CCL17, DNER, IL6R, CCL7, IL18, TNFRSF10B, CCL11, SORT1, CTSL, CD8A, TNFRSF14, CX3CL1, LPL, FAS, SFTPD, TNFSF13B, MMP10, ANGPT1, SELPLG, PCSK9, TGFA, MARCO, ACE2, CXCL16, AMBP, ADA, IL4, CDCP1, CCL2, CCL24, STK4, TFF3, EPHB4, CCL15, VSIG2, PDCD1LG2, MPO, MERTK, IGFBP1, PECAM1, PRTN3, CCL23, RARRES2, IL20RA, CD4, IL17C, CTRC, CST5, SRC, CXCL9, TNFSF11, CXCL10, ICAM2, IL17RA, CCL8, IL10RA, HMOX1
Column: ppat.1010819.s002.xlsx-Proteomics-name; ppat.1010819.s002.xlsx-Proteomics_Pathway_Key-name; ppat.1010819.s006.xlsx-AKI_-_Bact-Seps-name; ppat.1010819.s006.xlsx-AKI_-_Co19-name; ppat.1010819.s006.xlsx-Platelet_-_Bact-Seps-name; and 6 more
Caption: **S2 Table**  Molecules differently abundant between COVID-19 ARDS and Bacterial sepsis-induced ARDS.(XLSX)  Click here for additional data file

Genes (58): SULT1A1, IL33, BOC, TNFRSF13B, CTSZ, CPB1, SIRT2, IL16, CXCL16, IL17C, LIF, ANGPT1, IL1R1, PECAM1, EPHB4, ACE2, CPA1, STK4, CXCL11, CCL23, IL17A, ICAM2, IL6R, TNFRSF1B, THPO, TNFSF10, TRRAP, CCL13, CXCL5, MARCO, IKBKG, CD40LG, CTSD, IL17RA, CD244, AXIN1, MMP7, TGM2, NPPB, SRC, IL7, TNFSF13B, CASP3, SELP, IL1R2, TNFSF12, CCL19, OSM, CCL24, GP6, SORT1, CCL17, STAMBP, IL10, TGFA, CXCL8, TNFRSF1A, LTA
Column: ppat.1010819.s003.xlsx-Proteomics-name
Caption: **S3 Table**  Pathways associated with molecules differently abundant between COVID-19 ARDS and Bacterial sepsis-induced ARDS.(XLSX)  Click here for additional data file

Paper: PMC9484674
